Source: Rummagene, which extracts columns of genes from supplementary tables. Genes are given as human symbols even where the study used another organism, and not in the table's order.

Genes (6): APOB, CETP, HMGCR, LDLR, NPC1L1, PCSK9
Column: 12986_2024_Article_849.nxml-Table_1-Exposure; 12986_2024_849_MOESM3_ESM.xlsx-Supplementary_Table_3-Unnamed_6; 12986_2024_849_MOESM3_ESM.xlsx-Supplementary_Table_3-Unnamed_9; 12986_2024_849_MOESM5_ESM.xlsx-Supplementary_Table_5-Supplementary_Table_5_SMR_association_between_expression_of_gene_HMGCR_PCSK9_LDLR_CETP_NPC1L1_APOB_and_LDL_cholesterol_level; 12986_2024_849_MOESM7_ESM.xlsx-Supplementary_Table_7-Supplementary_Table_7_SMR_association_between_expression_of_gene_HMGCR_PCSK9_LDLR_CETP_NPC1L1_APOB_and_different_types_of_aneurysms

Genes (5): APOB, CETP, HMGCR, LDLR, NPC1L1
Column: 12986_2024_849_MOESM7_ESM.xlsx-Supplementary_Table_7-Unnamed_3

Genes (6): ANKDD1B, ANKRD31, CERT1, HMGCR, POC5, POLK
Column: 12986_2024_849_MOESM9_ESM.xlsx-Supplementary_Table_9-Supplementary_Table_9_Association_between_eQTL_top_SNP_of_HMGCR_with_expression_of_other_nearby_genes_p_0_05; 12986_2024_849_MOESM10_ESM.xlsx-Supplementary_Table_10-Unnamed_1

Paper: PMC11472594
